Source: Rummagene, which extracts columns of genes from supplementary tables. Genes are given as human symbols even where the study used another organism, and not in the table's order.

Genes (6): ARPC1B, KDELR3, ITPA, IDH2, S100A6, PARP8
Column: fimmu-13-847624.nxml--Gene
Caption: 3A, B . The Lasso regression results of these 6 genes are summarized in **Table 1**  Six genes were identified by Lasso regression to construct a prognostic modelITPAARPC1BIDH2KDELR3S100A6PARP8

Genes (20): RPE65, FGFBP2, MZB1, DCT, SDC1, VWF, CD19, CD163, RCVRN, MS4A1, CD8A, FGF7, CD79A, CD14, CD3D, CD68, MLANA, PECAM1, CD3E, MITF
Column: Table_3.xlsx-uvm_cellMarker-gene
Caption: 2D . Then, according to the surface marker genes of different cell types ( **Supplementary Table S3**)  Click here for additional data file

Paper: PMC8886618
